Paper: PMC12816751
Gene lists read by software from the paper's tables and supplementary files (Rummagene). Names were converted to human gene symbols, whatever the organism studied; row order is not kept.

Column: 41598_2025_Article_32225.nxml-Table_5-Chemokine
Genes (10): CCL2, CCL20, CCL7, CXCL1, CXCL11, CXCL2, CXCL3, CXCL5, CXCL6, CXCL8

Column: 41598_2025_Article_32225.nxml-Table_6-Chemokine_Receptor
Genes (11): CCL1, CCL19, CCL21, CCL28, CCR7, CCR9, CX3CL1, CX3CR1, CXCL12, CXCL14, XCL1
